Source: Rummagene, which extracts columns of genes from supplementary tables. Genes are given as human symbols even where the study used another organism, and not in the table's order.

Genes (6): NOS2, GAPDH, IL6, SERPINE1, TNF, IL10
Column: pone.0079416.s004.xlsx-Sheet1-Supplemental_Table_S1_Primer_sets_used_for_mRNA_RT-PCR
Caption: (204154, Qiagen) for real-time PCR, and custom designed primers for target genes (Invitrogen) (see **Table S1**)  Primer list for RT-PCR study. (XLSX)  Click here for additional data file

Genes (53): RARB, AHR, EGR4, EZH2, POU3F3, ARNT, USF2, HOXB4, NR2E1, NFIC, IRF8, PPARG, ATF4, SKIL, PAX7, ARNT2, PRDM16, NCOA3, SALL1, IRF5, RUNX3, SMAD5, LIMD1, CNBP, NPM1, FOS, CREB5, HSF2, RFC1, MED30, POU3F2, TARDBP, HOXB7, ATF3, NCOA6, NFAT5, ESRRB, ELK4, EDF1, RBPJ, CALR, EPAS1, MDM2, NFE2L2, E2F2, FOSL1, BRD8, ETS1, PIAS2, SOX9, KLF11, PIAS3, HMGB1
Column: pone.0079416.s008.xlsx-Sheet1-Unnamed_5
Caption: or miR-449a in establishing the M2a phenotype based on –log(p-value) score (Fig 4D and **Table S5**)  IL-4 miRNA Targeting Systems Analysis Summary. (XLSX)  Click here for additional data file

Genes (87): NR2E1, GABPA, BRD8, AHR, NFIX, LIMD1, PPARG, ELF2, MDM2, NFATC2, CYLD, EGR4, TFDP1, ZFP36, NFATC3, KLF11, HDAC10, PRDM16, CALR, HOXA9, FOSB, CTNNB1, CEBPD, PIAS3, MECOM, SALL1, NANOG, CDKN2A, FOXF1, EGR1, STAT1, TLX1, CREB5, GBX2, ATN1, MEIS1, TRIM24, MYF6, IRF5, SREBF1, MED30, MXD1, PPARGC1A, TARDBP, ATF1, NFKB1, SOX9, STAT6, SMAD5, HOXB7, SMAD1, PSMC5, PAX7, HOXA7, ARNT2, ATF4, POU3F2, HMGB1, GFI1B, ETV3, FOSL1, ZBTB17, RBPJ, EPAS1, FHL2, STAT3, ID2, NCOA3, CEBPA, NFE2L2, NCOA6, PTTG1, EDF1, RFC1, TP73, ESRRB, ELK4, HSF2, SP3, STAT5A, ARNT, IRF1, TP53, POU3F3, MSC, BCL3, E2F5
Column: pone.0079416.s006.xlsx-Sheet1-Unnamed_5
Caption: 153 transcriptional networks that are potentially altered though these miRNA:mRNA interactions (Fig 4C and **Table S3**)  LPS miRNA Targeting Systems Analysis Summary. (XLSX)  Click here for additional data file

Paper: PMC3823621
